Source: Rummagene, which extracts columns of genes from supplementary tables. Genes are given as human symbols even where the study used another organism, and not in the table's order.

Genes (21): ABCG5, NRG1, VKORC1, PAH, CLOCK, VDR, NOD2, PCSK9, CFH, SQSTM1, LRRK2, HPS1, GET1, USF1, ZFP90, BRCA1, EVC, ATP7B, PPARA, PSEN2, TGFBR2
Column: pbio.0060107.st003.doc-0-Gene_Symbol
Caption: eSNPs correspond to genes that have previously been associated with many different human diseases (**Table S3**)  Expression Traits Corresponding to Genes Associated with Human Diseases Are under Significant Genetic Control in the HLC(172 KB DOC)  Click here for additional data file

Paper: PMC2365981
